Paper: PMC3272104
Gene lists read by software from the paper's tables and supplementary files (Rummagene). Names were converted to human gene symbols, whatever the organism studied; row order is not kept.

Column: v1.xml-Table_1-Name
Genes (17): CLU APOA1 APOD LDHB SERPINB12 AKR1B1 ITIH4 TRPM1 CFL1 CUTA CLIC1 TF B2M TTR PRDX6 CTSD HMX1
